Paper: PMC9846543 (part 1 of 6)
Source: Rummagene, which extracts columns of genes from supplementary tables. Genes are given as human symbols even where the study used another organism, and not in the table's order.

Column: fmolb-09-1022056.nxml--Stage
Caption: **Table 1**  Comparison of the abnormal expressions of the mRNAs-PRO in the overall-, early-, and progressive-stage STAD between this study and previous experimental studiesOverallSERPINE1ESCO2ERCC6LUHRF1SPARCF2EarlyJUNIGFBP1APOECA10GRIA2TFGRID2APOBProgressiveVCANCDH11PDGFRBBMP1ASPNBGNGINS4COL6A3ECT2IBSPKIF18BINCENPGCG
Genes (27): PDGFRB ERCC6L ECT2 VCAN TF SPARC ASPN UHRF1 APOE IBSP GINS4 JUN INCENP KIF18B SERPINE1 CDH11 IGFBP1 ESCO2 F2 COL6A3 BMP1 APOB GRIA2 CA10 BGN GCG GRID2

Column: Table1.XLSX-Sheet3-Supplementary_Table_3_DEGs_of_the_overall-_early-_and_progressive-stage_STAD_patients
Caption: Click here for additional data file
Genes (2396): SLC13A5 IRS4 ITGA2 GHRHR DLX2 BUB1B DNAJB13 RETN LOXL2 C20orf204 EPHB2 CKLF-CMTM1 KIF2B CGB2 WEE2 H2BC9 H1-6 MMP20 LYZL2 STAC3 TUBB3 TEAD4 XAGE2 LIMK1 ALG1L2 ALPG TCHHL1 CD5L POLD1 CDKL4 DLX1 MS4A3 KCNG3 HPDL MAGEC3 GRIN3B FOXL1 CTHRC1 OR1G1 MXRA5 AIRE MASTL RSPH14 MC1R ADGRA1 KLK2 CAMKV PROM1 TBR1 SCN8A KIF11 C19orf84 TUBA3C TBC1D31 CEMIP PALM2AKAP2 LILRB4 ARID3C ZNF195 EVX1 ORC6 RAD54L VAX1 CNNM1 OPALIN TMEM201 CXCL9 BEST3 VCX3A GABRR1 KIF14 C5orf58 SPATA31D1 GJD4 DONSON TRIM59 RGS21 CTLA4 CADPS ATAD2 MYT1 CD300LD ZNF888 PARPBP OVOL3 TBXT ILDR1 PRPS1L1 PLPPR3 CEP55 MTFR2 IGFL2 DDX21 KRT84 CSRP3 MZT1 FBXO5 OSM P4HA3 POLR1G NPM2 RNFT2 DHRS2 PAX3 IFNL2 RGS8 DIAPH3 OR7G1 ERBB2 CHRNA6 GAGE2A MMP1 APCS ANO3 IGF2BP3 CCN6 ARMC3 CLPS CPNE7 OTP HEATR9 CCNB2 C5orf47 MAGEB5 TMEM212 CDC20 THY1 PRSS55 IQANK1 ANKRD45 TRH CHRNA9 TM4SF1 CHEK2 LY6G6F F2RL2 SLC5A2 FCGR2A DCAF4L2 SLX4IP TNFSF11 CSE1L CGAS SPINT4 ULBP1 BGN POU6F2 ONECUT2 ATAD3B TMEM200A CHCT1 MUC16 MMP7 KCNA10 ZIC2 HMGB3 C4B MYH7B IFI44 SPDYC SMCO1 GNG13 SSX3 B4GALNT4 WDR72 RNF43 ZGRF1 TRIM10 HAND1 NOX1 MCIDAS PNMA3 H2BC14 IL17C SLC17A9 SERPINA6 GPC2 CALML6 RNASE10 BUB1 DMRTB1 UTS2 TNNT1 ALX1 FGF8 CCDC70 RECQL4 NAA11 XKR5 CEACAM16 DNMT3B RHPN1 CHRNA1 LGSN ASS1 TNFRSF11B OPRD1 BIRC7 SOX4 FAM170A MYO7A REDIC1 LRRIQ4 GPRC5A GAL3ST2 C20orf144 SOST HNF1A HPX TPTE DRICH1 PAX2 TOP1MT CSH1 APOE SYT14 IL17RB TLCD3B CAPN12 DPF1 OR10Q1 VGF GUCY2F HELZ2 NUSAP1 OR1F1 CIMIP5 LRRD1 ALKAL1 TEX13B DPPA5 GREP1 SERPINA3 REG3G S100A3 P4HA1 TMPRSS5 SYT7 TERB2 NXPH4 WDR62 PODXL VWDE APOL5 CACNA1E CHEK1 EFCAB8 APOC1 CHIT1 ZNF695 ANHX JPH1 DTL MEPE MAGEA9B DDX11 DMRT1 SPAG5 PLA1A DCLK3 TNNI2 ARAP3 CYP24A1 GCNT7 MBD3L1 LHX3 RAB40AL ERVW-1 HCAR1 CNBD1 GBX2 LOXHD1 ADAT2 HYDIN CAMK2N2 LGALS14 PDCL2 TUBA3E TNFAIP6 PRSS56 SVOPL ZHX1-C8orf76 RBM46 H2BW2 RNF182 TSACC LIN28A KRT75 TMEM269 SHISA2 SERPINA10 GDF15 SAMD7 FIBCD1 PAX8 POU5F1B UPK3A GPR137C SMIM35 KNL1 DAOA ZWILCH PAGE4 CIP2A RUMY1 CDC25A ZNF280A PNPLA5 GDPD5 HOXC10 KAT2A ZNF367 MCM8 UCMA LHX4 AKR1C4 SLC16A8 VWCE ZNF722 RFX4 MAGEA2 CDH24 ILDR2 FGF4 IGFL3 POP1 OR8A1 TGM6 PDGFRB OR52W1 SPDYE2B OTX2 PSG2 UCP1 ATAD5 SPANXB1 CPLX1 ZWINT GAS2L3 IGSF6 LEF1 CCL7 PBK FNDC7 ANKRD33 BEST2 CA6 CACNG3 BPIFA2 HGH1 HTR1F TRIM46 AMHR2 LY6L FCGR3A MYH6 TMSB15B TTK CXCL3 ITIH1 CCDC34 HDGFL1 ITGAX MC3R COX7B2 EGFL6 KRTAP5-6 MAGEA11 DNAH5 FNDC11 GARIN3 CDC20B CXCL8 DEPDC1B C5orf46 ACOD1 PHF14 C2orf15 FTHL17 RAB39A CEACAM7 BMP1 IGF2BP2 HTR1A ADAM18 TXNDC8 ALLC KLK1 GGCT TRIM43B C2orf78 MANSC4 WNT2 RAB3IP NBPF4 ADAM2 CXCL5 ASCL2 CFAP43 HTRA4 CFAP47 CD200R1L CKS2 KIAA1549L SOHLH1 CCL18 NOP58 PCSK9 SPATA12 LRATD2 POU4F1 IFNE TAF7L PLSCR2 CLDN1 R3HDML NEB NUP210L HSD3B1 PRDM7 COL26A1 MAGEA10 FOXRED2 DBF4B INSL6 NALCN MMP3 SP9 UGT2A1 OR10W1 KRT83 CSMD2 CLDN14 ZC3H11D ZNG1F TGIF1 TRIML2 PILRB DMRTC2 MND1 CCNF SLC4A11 IL20 FAM111B RFWD3 CROCC2 SLC12A7 CALCR USP29 DCSTAMP IQCM TRIM71 XRCC2 FOXD4L4 SLC11A1 CATSPER1 CGB8 C8orf74 IBSP MFHAS1 ZP3 ZNF679 APELA SH2D5 MAGEA12 IQCJ LBP HAPLN3 CENPL BLM LYG2 MFSD2B ABCA13 ADAM30 IPO4 CPT1B FRG2B OLIG3 POLE2 NCR3LG1 F2 CLDN9 SLC19A3 PRB3 PRKCG KRT17 KCNV1 UAP1L1 LPO WNT11 MELK BPIFA3 CETN1 TBC1D30 INHBA CEMIP2 STMN1 STK31 ADAM32 TFDP3 TBPL2 AQP8 KCNJ18 TKTL1 LY6G6F-LY6G6D SMC2 CFAP74 OTUD6A UBE2C CCL3 CCNI2 RDH16 BATF2 LYPD8 C1QL2 SPZ1 CCNP KRT9 CHSY3 NOP56 INHBC H2BC11 WT1 ERICH3 GINS2 KISS1R ANKRD66 TSPY2 RAD21L1 KCNJ14 PLK4 MAGEB16 MSX1 SAA1 MELTF KNOP1 THBS2 H2BC12L RDH8 PNLIPRP1 S100A5 ANKRD1 WFDC10A COL27A1 CXCL10 CELSR3 ARHGAP11A SMTNL1 OR5M11 ACCSL EN1 COMP VCX3B MUC12 FOXL3 GPR84 CLDN6 OPRK1 COL9A1 ADAM29 TIMELESS IGFBP1 OR2H1 FKBP6 HTR2C MAGEA3 DNAJC2 PNMA5 ZNF479 KRTAP3-3 FAM24B DEFA4 INHA COL11A2 ANKRD61 LMNB2 PTH2R MORC4 KLK6 FCHO1 KIF23 RSPO4 ASGR2 RTN4R TTLL9 PROSER1 BAMBI CTAG1A SPOCD1 CFAP251 MYLK2 SAP25 CPN1 CDCA8 FAM9A PUS1 STARD3 SYNGR4 LIPC TAS2R60 CCDC177 DCBLD1 EME1 GABRA2 UROC1 KRT40 CTRB1 VTN SLCO6A1 OR12D3 NMUR2 STPG3 ACRV1 TMEM26 SCN2A CFAP77 FAM9C CCNJ KLK15 IL13RA2 SLC7A13 ZIC4 TMEM270 RNF113B PON1 FABP7 FAM47A OR11G2 PLEKHG4 GAGE1 PAEP HELB NELFCD FBXO41 KCTD19 TRIB3 KCNV2 CORIN SLC22A24 SLC45A2 FOXD4L5 MNX1 KLHL32 OR4N2 DPPA3 IMPG1 SP5 F5 GRAMD2A CRP KRTAP3-1 IFITM5 TSPY1 PPM1H CHST1 C1QTNF6 SLC4A9 XAGE5 AIM2 OR11H4 ZBTB8B COL5A3 ZSCAN10 TRIM31 ARHGAP8 C8B PIF1 CYP11B2 PKDCC HSD3B2 BRCA2 TNFSF4 ZIC5 KRTAP5-7 CDH11 POU3F2 MYB KCNK15 OR9A4 CNGB3 LRRC36 ARL9 STAT1 IDO1 GBP5 GSTT4 TMTC4 FIGNL1 TDRD5 LHX2 IFNL1 INSYN2B HSPA6 C4BPB ECEL1 KIF12 HAL SERPINF2 ULBP2 POLD3 ELOA2 CDCA7 COX6B2 STOML3 RSKR CFHR5 IFITM10 KCNH8 CCDC18 DCDC2 BTG4 ARHGEF38 KRTAP5-10 NEUROD4 CBFB STPG4 LPCAT1 SAPCD2 RMI2 SLC29A2 EOMES GGH STAMBPL1 SPATA32 POM121L2 AVIL SINHCAF IGFN1 OR1N2 SAGE1 PRKDC TNNC1 CLDN19 C2 HOXA13 C11orf16 PLGLB2 QPCT CFAP61 ZNF789 IGFBP3 FAM81A XAGE1B RNF32 SAA4 RBFOX1 GBP4 DNMT3L PSG1 CCDC33 DLGAP5 KRTAP5-1 OAS3 RCN1 SUV39H2 MS4A14 CTAG2 GARIN5B MRGPRX4 LCE1E KRTAP10-4 CAPN11 DYDC2 SLC35F4 OSMR SEMA5B NLRP8 COCH TNFRSF25 CILP2 KIF20B FEN1 MKI67 MDFI H1-5 CDC45 SPACA7 PRTN3 HTN1 CSN2 SEC14L4 H2AC4 ACBD7 GTSE1 SMIM36 HROB IFT56 XIRP1 KPNA2 SOHLH2 LDHAL6B IGBP1C CXCL16 FERMT1 CNTNAP2 CDC6 SLC6A18 CBX2 OR2Z1 DNAI1 CFAP52 ADAMTSL2 ZAR1 MMP9 DNAH9 DOC2A AGRN MAPK8IP2 SEZ6 ASCL1 TDRD9 KCNE3 ELANE CLEC5A ERVV-1 OR4D5 EPHB4 SLC26A8 FOXE3 OR10A2 PRDM9 RNASE2 BRDT CMTM1 MEIOC C5orf34 TEX55 MSX2 IGDCC3 RFC4 UGT2B4 CDSN TMEM74B BIRC5 FBXO43 OR1J2 FXYD2 OR7A5 SOX14 PSG3 DCAF8L1 MAGEC2 NOX4 HSPE1 MMP8 DSN1 MCEMP1 GRB7 IGF2BP1 KIR2DL3 SYNDIG1 MEST ARL14EPL HOXC12 MAGEA2B RAB3B MYOD1 SPC25 RNF207 SERPINC1 CCDC150 HJV MDM2 ASPN HORMAD2 B3GNT4 USP26 FAM227A MSH4 HAMP CSMD1 GARIN1B CLCN5 SAA2 VCX2 LZTS3 FCGR1A KRT39 ZNF723 NCAPH HK3 SNX10 ROPN1 ZNF735 RPS6KL1 TRMT6 CXorf65 C18orf54 AQP12A CST1 TREML2 KLK3 RNASE3 BRIP1 HOXD10 SLC1A5 CFHR3 LIN9 OR2B2 HHLA1 AMDHD1 ASB4 CREG2 FOXD4 C10orf53 ATP6V0D2 HMGA2 ASIP CST5 PIWIL3 TDRD6 SSX4B MCM10 CHAF1A NPFFR2 CCDC148 DLEU7 ADAM8 GABBR2 CTAG1B MUCL1 KIF24 CCDC166 TYMS DCAF8L2 COL7A1 SERPINH1 C1orf87 TONSL QTGAL SLC30A2 HAO2 CDKN2A SLC12A8 HAGHL C4BPA TNFSF9 MACC1 KRT23 CRX ITGAD GOLGA6B H2AC12 CALCA AGBL2 C2CD4A JRKL NLRC5 SYT13 CENPU XKR3 EMX1 HOXC9 RBP4 CSPP1 CXCL11 PYDC1 SSMEM1 QSOX2 DDX53 SRMS CDC25C DRD1 AURKB FANCB ZNF469 TMEM52B C1QTNF8 C1orf105 KCNA7 HSD17B3 CITED1 FOXH1 CYP11B1 ARHGAP39 PKMYT1 ATP10B MIOX CTSV NT5DC4 TAF1A TMEM145 PRAME ATP13A3 OLFM4 LHX9 ERFE ZFP57 ZMYND15 DNA2 OR10A5 TOPBP1 KCNS1 PROZ SLC22A9 TMEM63A AURKA KIF18A SLC30A3 PROX1 PI15 PLA2G2E PRSS41 NKX2-1 LGALS2 IL18BP HNF1B HOXD12 BPIFB4 NPIPB8 RTKN SLC38A5 TICRR MGAT4D LIN28B OR7D4 CD55 GALNT9 MAGEB2 GEN1 VAV2 SEPTIN3 ADAMTS14 FZD2 TSPYL6 ASB18 LCN12 TFAP2E BNIP5 OR5BS1 PRR5-ARHGAP8 MFAP2 ZNF724 FAM186A HS3ST2 STRC KIAA2012 CALB1 KREMEN2 RPGRIP1 FAP ONECUT3 NTSR1 TAS2R13 ITGBL1 NDC80 DIO1 EN2 CLSPN GPR143 PPIAL4H DEFB123 PLA2G7 IER5L PPDPFL ERP27 HOXA11 CPB2 H2BW1 CACNA1F F2R MCHR2 KASH5 IL37 TRIM60 MSR1 FBXO47 ZNF697 FOXD4L1 NSD2 SYCP2L RIBC2 NBPF6 ERVV-2 DDIAS AQP12B ITIH6 GJB4 EFCAB3 FANCD2 KRTAP5-3 SFTPA2 SLC13A1 TKTL2 PAGE2 TROAP F12 OTOG RBMXL2 PLG PF4V1 STC2 WFDC8 NUP155 FAM167A DNAH12 SERPINA7 TEDC2 PRSS51 PAFAH1B3 PASD1 SYCE3 BRIX1 OR7C1 C4A SNRPD1 CCNB1 TOMM34 DLX6 DAW1 PRAMEF19 COL1A1 STMND1 ZNF99 SLC5A6 CXCL6 SRCIN1 BCAT1 KLHL35 TDRD12 ZNF683 PLEKHD1 CYP2W1 NOX3 INSL4 KCNK9 CYP26A1 PRB2 OBP2A NXPE1 SYNPR NUDCD1 FGG CCL3L3 SLC28A3 CCDC175 HSP90AA1 TESMIN MAGEB10 SGO2 MAPK15 H4C13 DCAF13 MATN3 CHDH TTYH1 ERVMER34-1 LGR5 NR5A1 SAA2-SAA4 PF4 LRP8 DNAH3 ASPM FOXD2 HAO1 UBL4B SEMG1 ZNF730 RASGEF1A CFAP65 TSPEAR ADAMTS7 TLX1 RTKN2 TMSB15A FGB KIF4A USP17L7 LRRC39 E2F8 RHO STPG2 PLAC1 UNC5A ZNF239 ARSL CRIPTO PVR FOXP3 RAD51AP1 PAQR4 RP1 LEMD1 RDM1 TMC2 RANBP17 KCNT1 SASS6 MUC19 SLC22A8 AXIN2 HSPH1 GPATCH4 UHRF1 CENPK GFY CENPA FOXL2 TBATA HES6 WDR97 HASPIN MYADML2 PTPRO POU5F1 RHOXF2 SSTR5 GRIN2D KRT28 ADAP1 CHRNB2 PLOD3 EPPIN SKP2 MAEL SNCAIP SIRPB1 PSG9 SIX1 TRIM67 CACNG6 SLC9C1 CSAG1 RGSL1 TIGD1 TBX15 SLCO1A2 P3H4 MPO APLN PSG6 OR1M1 IGFBPL1 SMIM45 KLK14 CENPW MORC1 CAD FAM133A CHD7 TGIF2-RAB5IF TARM1 PRR7 COL1A2 H2BC26 SBK2 CLCN4 PGF QRSL1 ADAMTS18 SPTA1 LKAAEAR1 LY6E TLCD1 LCN1 MEIKIN RCC1 KCNH4 TRAIP SLC22A1 NEURL3 KRTAP1-4 ZAR1L OR2AG2 CCDC14 KRTAP5-2 SCRT1 COL6A6 NKAIN4 ZNF114 CCNE1 AFM SMC1B MC2R TTC29 DUSP9 RBL1 PROKR2 ISX GBX1 OR8K5 IFITM1 ITGA11 URB2 KRTAP5-4 CTAGE8 LRRC15 MSLN CACNA1D FBXW12 TENT5D AMH FANCI TREM2 PPAT POU2AF2 RIPPLY3 SSX5 ZNF761 OPN5 AKR1C8 PRR19 CHAF1B ENC1 PRDM13 DNASE1L2 TSPY9 EXO1 M1AP NEIL3 PRR23C UCN ISM2 SP7 LIG1 ZNF705A FGF21 DNAAF3 WNT8B LAMC2 OR4D10 SBK1 KCNMB3 IGF2 RAG2 MAGEB6 NPFFR1 PVALEF DLX4 RAX SMKR1 SEPTIN14 ACTBL2 ABCA12 TREML4 DPPA2 TMC7 PIWIL4 BSND SEZ6L2 TDRD1 SLAMF9 SLC17A2 ZNF774 PRSS37 TBC1D26 IFNL3 TAL2 ASCL3 PADI2 RXFP3 PPBP F7 FOXI3 SIX3 ZNF560 MCM2 RUMY3 TLE7 MAGEA9 PRMT8 AFP NTMT2 SAPCD1 DEPDC1 MORN3 NPIPA8 BRS3 CFHR4 ERAS GLYATL3 LAMP3 CDCA2 SPANXD CFAP107 CENPF MS4A6E RGPD2 DDX4 C4orf51 H2AC14 BHLHA9 FOXI1 VCX FOXD4L6 CCDC63 EPYC KIRREL2 EPHX4 CALHM3 DHX34 TACC3 OLAH LCTL FMNL2 EPOP CFAP161 CHST13 MOGAT1 HOXD11 MAGEA8 CEP72 ZNF525 ADGRG1 PAH FGF19 AQP2 GABRA6 ASZ1 DSPP CES5A PLK1 APOBEC3B COL3A1 GSX1 SLCO1B1 PRR27 FOXL2NB TCP11 ANKRD18A SLC9C2 LYZL4 PRSS38 VRTN C1orf141 MMP11 MAGEC1 SLC7A10 MAGEA6 PKD1L3 SERPINA5 SLC22A16 PMCH MEGF11 SUN3 DBF4 PLA2G1B DLL3 COL11A1 COX8C FRMPD2 PBX4 TM4SF19 IQCF1 PAICS NPSR1 ACTRT2 C9orf57 NEUROD2 SYCP2 STEAP1 TSPY10 AHSG BORA PRSS21 FAM47C TMPO MMS22L SOX9 NXPH1 TRIM43 CLEC6A MUC4 LINGO1 OLFM2 NXF3 TAS2R5 INHBB GINS1 CAGE1 PRIM2 KRTAP4-1 CLDN16 PCDHB8 PAQR9 UBE2T C3orf22 PRR36 SCML1 ARID3A GRB14 ORM1 HSF2BP PATE3 KCNJ10 FSCN1 SPDYE5 FPR3 MAJIN OR7G2 PLPPR1 KCNG4 POTEH KNSTRN SHOX2 NRCAM CHI3L1 RSPH10B CER1 OR1J4 CT45A3 FGFR4 PKHD1 LAMP5 KIAA1549 CATSPERB KRTAP5-5 SSC4D TFEC POLQ SMIM23 RIPPLY1 ZFP69B ACAN ALB SLC6A3 DAZL DCAF4L1 CCDC78 STRA8 PIMREG GRK7 FOXD1 GPR19 METTL27 TRABD2A CCL20 ISYNA1 CYP4F8 NPBWR2 OR8D1 CIT PRR23B OR52B2 H4C2 MROH2B LRP2 PTPRU POTEM COL9A3 SAXO5 HJURP CXCL1 MYOG OLR1 CLEC2A DMP1 AMBP IFI6 STK32C PHACTR3 SLCO1B3-SLCO1B7 CEL DRAXIN COL5A2 AMELX ESM1 DNAI2 PNMA2 TIMP1 BECN2 IZUMO2 MMP12 LYZL6 SLC15A5 OOSP2 DEFB126 OBP2B BBC3 NETO2 PLEKHS1 RAD51 ANGPT2 CD300LF NPIPB15 H2BC15 MYH4 ADGRV1 PGAP3 SULF1 RRM2 FOXR2 SKA1 PARP14 FOXS1 ADRA2C SULT6B1 CHRNA5 SEC61G ELFN2 FAR2 APOA2 PAGE1 LRRN1 GP2 KIFC1 DACT2 TRIM42 TREM1 RFPL4A COL4A1 CKS1B DNAH2 MAMDC4 PLXNA3 BTBD16 PON3 ECE2 CD276 CDH3 PRR9 OLFML2B TERT KIF15 MYO18B PRR20G ADAM7 RUMY2 TNFAIP2 ZSCAN5B ADAMTS12 CCNB3 CPLX4 TSGA13 HAVCR1 SERPINE1 LARGE2 OIP5 ASF1B NTS GABRA3 TRIM72 AGT YBX2 CCNE2 EDAR ZNF648 KCNU1 CSAG3 TBC1D3D HRG SLC9A5 NFE2L3 SUCNR1 RAC3 ROS1 WFDC6 PRSS1 ZDHHC23 GRM2 CEACAM8 XPO5 MIEN1 C11orf97 SPC24 KCNC3 SLC22A11 SYCN CD84 DKK2 H2AC16 CFHR1 CR1L MCM3 IFI44L ANKRD30A PIWIL1 UCN2 IFNA1 VCAN P2RY6 ASTL CSTL1 APOBEC4 EPO KCP EXOC1L CATSPERQ TBC1D28 NOP2 HOXC11 SLC38A4 KIF2C UBE2S PNMA6E SCRT2 COL5A1 TAS2R42 EPSTI1 KLK4 CENPO KRTAP4-12 LHFPL5 ASPHD1 OXTR GPR152 MEIOSIN PSKH2 PCDHA5 SLC35E4 RSPH10B2 CDC7 EVA1A FABP6 HNRNPCL3 FBN3 SATB2 CA5A TNFRSF9 ANKUB1 FIMP1 TTLL2 CLPSL1 GBP7 ETV4 FMO1 ESF1 RCC2 ADGRD2 CABP4 PRSS33 XAGE1A NHS SLCO4A1 TTYH3 TRPM5 HELLS ARRDC5 OSCAR FGF6 KLHDC7B ASCL5 ATP6V1B1 DCDC1 MLXIPL NKD2 CDH16 CLEC18C GRM8 IFNG LUZP4 RFX8 PRC1 TFRC MAGEB1 NICOL1 NEK2 NKX2-5 RFPL2 PSG11 TMEM207 DPYS BANF2 CTCFL HHIPL2 NDC1 LRGUK STYXL2 ABCB11 FOXC1 PSG8 ASGR1 LRRC46 UNC13A LIPG PRSS58 IL27 ZNF572 ASB15 MYBPH IL24 GTSF1 PACC1 ANOS1 MAGEA4 ADAMTS2 CFAP157 PNPT1 FGF17 GFI1B HUNK TTPA PANX3 CCT2 DIO3 SDS E2F1 SPIC GUCA1A PDE11A TNFSF15 TLR2 TGM4 C2CD4D TCHH MCM7 MSH5 TRIM17 FNDC1 MTBP COL22A1 LOX CCDC138 RETREG1 CTRB2 H4C15 TCF23 IL11 CPN2 NKD1 DNMT1 GPRC6A KNG1 DSCC1 CDC25B FAM9B CDK1 DNAH6 MCM4 TYMP CLPSL2 SLIT1 CST2 CHRND H2AC17 LRRN4 OR56B4 DRC1 ZNF556 CDH7 PGM2L1 PRKACG C1orf146 ZNF729 CACNG4 KRTAP13-2 AUNIP HOXD13 RTL1 RPL22L1 NR2E1 ZIC1 PCDHA12 PGBD5 ZNF385C LEFTY1 CYP2B6 KRTAP1-5 SPON2 FMR1NB STIL ANLN CCDC190 LY6G6D PRDM14 MAP3K21 MYH1 CEACAM6 TAS2R10 ABHD11 E2F3 BRCA1 HSPD1 GRM5 OAS2 LIF C7orf33 GPR158 C9orf50 CLDN12 FER1L5 MINAR2 MMP10 NKX2-4 TNIP3 OR56A3 MYBL2 CT45A10 CHST4 UBD OR1J1 TUBB8 NOTUM SPATA21 TEKT4 PBOV1 C20orf173 NCEH1 RARRES1 DNAJC5B ICAM5 SPATA46 NLRP5 TEX19 TTLL10 CDKN3 PRR5L FOXJ1 MYO3B NCAPG VGLL1 LRRC53 PPP4R3C FRAS1 EZH2 GALNTL5 SLC22A31 ZDHHC11 TBX4 RFPL4B C12orf75 SPATA17 RCN3 ALPP CHML MYO1B RIPK2 ZNF468 TRPM8 GH2 DRGX FRMD7 AQP9 HES7 PODXL2 ANP32E PLA2G2F CUZD1 FRMD5 ALOX15 ATP2A1 BOLL KIF20A NLRP13 CT45A5 RFC3 RAB6D BTN1A1 GTPBP4 TAS2R4 CSAG2 CLDN2 SPDL1 SIX4 TNFSF18 CDCA5 OR8G5 THPO OR1K1 HTN3 IGFL4 LMX1B TEX48 SLC52A2 ELOVL3 PSAT1 MARCKSL1 HOXB9 IL2RA RCOR2 H3-4 H2BC17 CHTF18 CT55 PCNA OR2B6 NCAPD2 CBY2 RHOXF2B ADAM12 EVX2 LBX1 PNMT CST4 CALHM5 GRM1 RTN4RL2 HSPE1-MOB4 PPEF1 PAX7 PTTG1 GABRP RASGRF1 ESCO2 IDO2 KIF26B CYP27B1 CGB5 FANCA FAM131B TRIM48 FEZF1 SNORC ONECUT1 AQP6 GABRD EZHIP KNTC1 TPH2 MICB ERI1 TNS4 ZIM3 HOXC6 CHRM5 CENPH GLIS3 SLC24A2 CST8 TPBGL SSX2 LRFN4 GAGE12H ANKRD30B BARHL1 OR1Q1 GAD1 SH2D4B MROH6 CCL16 TGIF2LX CACNG8 TWNK HOXC13 MYCN CD177 PNPLA3 PPP1R27 ELSPBP1 ZBTB9 POMK SPP2 ICAM1 ITIH2 GJB7 PMFBP1 OR51B5 ISG15 WDHD1 NALF1 SALL4 ALX3 CSF2 CEP152 GRM4 TNFRSF10B GOLGA8A OR2I1 PCLAF EGR4 TCAP WFDC10B PKD2L1 HAVCR2 TAFA5 MMP14 CDH12 GAGE12J FGF20 SPINK14 KIAA1210 CKAP2 MYMK SAMD12 MYH8 IL4I1 CGB3 PIGW SPATA31A1 KRTAP5-9 TMEM202 DLK1 PRRX1 MANEAL OTX1 XAF1 HOXC8 MRGBP TBC1D21 SLC6A7 CD274 OSBPL3 MYBPHL CP PPP1R1B E2F7 WARS1 CPXM1 PDE6H PMEPA1 ZNF716 MYOM3 SFRP4 RRP12 IFNK TYRP1 LACTB2 DNASE2B ARHGEF39 FGL1 CCT6A PCDHA11 ZBBX OR7C2 APOH STRA6 GLB1L3 CFAP206 TPX2 SSX1 BOP1 POLR1B SSX4 GDPD4 HYAL4 KHDC1L KLF14 IFI30 LGR6 H2BC18 KRT7 SOX11 SGO1 TOP2A FBXW10 DKK1 INHBE TPRX1 ORC1 PYCR3 SPP1 VMO1 ERCC6L FOXM1 SLC22A14 WDR90 TEX11 DNAH14 SLAMF8 FAM91A1 DPY19L1 KLHL31 SERPIND1 DNAH17 S100A7A MYBPC1 CEACAM5 ANKRD13B CFAP92 PRR23E C19orf81 SLC39A10 GCM1 CENPE GLRA2 GPR176 AADACL3 VSX2 DKC1 CSN1S1 SLC35D3 SYT8 XKR7 LBX2 DDN TAS2R38 PABIR2 AZU1 H3Y2 CENPI TMEM278 L1TD1 ATP11A LRRC69 RPP25 KRTAP2-3 CRYGB NME1 PCP2 SEMG2 RNF17 HRK KRT18 TARBP1 SLC17A6 RACGAP1 CYP17A1 SLC6A14 PRAC2 HP SFTPB CSH2 MINAR1 DMBX1 HMMR FKBP10 MSH2 CT83 HAUS7 CCDC83 CENPN EPHA10 C1QL4 PRB4 THEM6 SOX8 ZFP42 HTR3D ECT2 CYP19A1 CCNA2 CDT1 MAD2L1 MAT1A RAB15 STRIP2 LAIR2 KIF4B TRIP13 C20orf202 SPARC ADAMTS20 LRTM3 UGT2B10 DPEP3 WDR93 VWA5B2 OR5AU1 CCDC187 PSRC1 GINS4 PLXNA1 COL8A1 ELF5 VWA5B1 BAAT CCDC194 CNPY1 NMS PKD1L1 CT45A1 FIRRM CCDC73 PTK7 SHCBP1 DYDC1 PRR11 NOBOX AIFM3 ESX1 NPPB ANK1 SLCO1B3 CNBD2 CCR8 MTHFD2 PAGE5 PPM1N NUF2 CD300E ADGRE2 C9 MCTS2 SPMIP10 RHBDF2 LMNB1 COL10A1 ADCY10 VAX2 ACTL8 ABHD12B BPIFA1 SPTBN5 IQCH RAD54B SP8 MESP2 PLAU DARS2 GJA3 COL12A1 NCAPD3 BID PLPP4 USP17L2 CCDC198 KRT81 CCL26 CRYBB2 PSG7 CD70 IZUMO1R SPMAP1 CLEC19A GPC3 NUP62CL MAGEA1 SNTG1 DRD2 PABPC1L KCNH3 LHX1 HENMT1 PRDM12 EFCAB5 HSD3B7 SCN5A RUMY4 HORMAD1 HOXA9 EIF4E1B LHFPL3 TRPM2 RHEBL1 GRIN2B VSTM2B SMOC1 PLPPR4 MOV10L1 NR6A1 KIF26A MTHFD1L PODNL1 RUNX1 HEYL LYAR TUBB8B LYG1 PATE4 CLEC2L NUP107 ODAD1 ADCY1 TMEM89 DRC7 GALNTL6 ZAN NCAPG2 PAGE2B MEX3A CRH RBPJL ACSM4 ATR CD80 ERMN RTBDN NANOGNB RUFY4 POTEC H3C12 ACSM2B ROPN1B EGF UNCX GLDC PRLH PIK3AP1 OTOL1 FGF3 KIF18B AFF2 ELOVL2 OR8D4 KLF1 ZNF485 CACNA1I HEATR1 APOF PROC IQCF2 BMP8A TLX3 BLACAT1 CDK6 ULBP3 MET TMEM132A TEKT1 TNNI3 AKAP4 GNGT1 PUS7 ZNF711 BYSL PLA2G2A C6orf15 PGGHG SKA3 HOXA10 IQGAP3 LRRC9 LAMA3 MMP13 CKAP2L
